Gene lists read by software from the paper's tables and supplementary files (Rummagene). Names were converted to human gene symbols, whatever the organism studied; row order is not kept.

Genes (2475): NMNAT3, WNK4, TRMT2B, MLXIPL, MAGEA6, NLRP1, CCDC106, RND2, GPR37L1, FUZ, BMP8B, PADI2, IDH1, B3GNT7, WASF3, TMEM140, REEP2, RIBC2, NUCB2, COL8A2, TRIM22, AMDHD1, TIAM2, TST, RNF213, FAM234B, CST7, ZNF17, KCNK5, ITGA7, TNFRSF8, CNTNAP1, RBM47, SCUBE2, SCG2, PYROXD2, SEMA3C, SAMD12, ADGRB2, HNRNPH2, CCNE1, HBE1, DMWD, ADAMTS5, VPS35L, PON3, GNAO1, ANXA9, ADPRH, PRRX2, CHPF2, DPYD, BMAL1, DTX3L, LY75-CD302, KANSL3, ESPN, PECR, IL18R1, GIMAP2, VCAN, YPEL5, PARP14, AGFG2, IL13RA1, FOXL1, DNAAF11, GBP3, ACAA2, TMEM87B, DAAM2, PLAU, MYEF2, ORMDL2, PRMT2IP, TENT5A, TNNT1, BORCS7, FBN1, BCOR, PLXNA3, ZNF469, RBP7, IGFBP5, CHN2, PARP4, RHBDD2, GBP4, GPC2, ZNF592, FNDC4, SELPLG, TRIM6, AIF1L, SH2D2A, RBM11, AADAT, CTSS, COL8A1, HYAL4, PPP1R3B, GPSM1, SLC37A1, CFH, CMPK2, TMEM178B, P2RX5, ALPP, TRPM4, PARM1, IL2RB, PDE4A, B3GALNT1, DCN, H1-2, NPBWR1, APOL1, SCUBE3, SLAMF7, IL21R, PAF1, ZNF805, PTGES, SYTL4, FKRP, PRKAR2B, SRRM3, PTPRS, EN2, MMP16, SMOX, USB1, CGN, HELZ2, SP100, MSI2, ADRB1, PPM1H, GGT5, NOL4L, RPS6KA2, CCDC82, SERPINB9, CD36, MAPK4, OBSL1, MKX, TRABD2B, TNFRSF9, GCNT3, PCDH9, PLAUR, TMPRSS15, MB, BID, NES, CD22, NKX3-1, SRGN, UBE2L6, SCPEP1, LDB3, LMCD1, ZEB1, TTC22, OASL, TAPBPL, CTSF, SBF2, PPM1N, PLTP, ZNF804A, EVC2, LYPD5, PCDHGA9, ATOH8, MYLK, LRRC61, HIVEP3, IDS, ATP1B1, PCDHGA4, HPRT1, SH3RF3, COL6A3, BST2, TUB, DNAI1, ZNF629, PLBD2, POU3F2, ATP6V0A4, PLCE1, RCN3, GABARAPL1, GFAP, PLCH1, TRIM5, FYN, VSIG10L, CEP19, PIGZ, MARCHF4, HOXB3, CHM, HDAC9, LDHD, ZNF630, CD14, COL1A1, RGS16, PDZD2, C1QL1, CRY1, ACOT11, ICA1, SCN5A, RNASET2, NFKBIZ, TCEAL4, SIX2, ACSL5, SPOCD1, MARCKSL1, RP2, FAM219A, POPDC3, ARMCX4, CFAP54, BMF, SLC15A3, TNFRSF14, NCALD, NEURL3, TM7SF2, BEX3, C1GALT1C1, TPST1, PPFIA3, CDKN1C, EIF2AK2, TINAGL1, NRXN2, DNAJB4, TNC, VTCN1, PTGS2, ZNF81, DNAJA4, DTX4, CPT1B, PCDHB11, GOLGA7B, MBNL2, CD274, SEMA6A, NXPH3, GRIN2A, TTC39B, DDR2, TAP1, WDR45, NAGA, HSD17B2, ZNF214, TCEA3, STRA6, RILP, CLEC2B, ST6GALNAC1, BRSK1, EDIL3, C1S, TMEM169, SLC41A2, IFIT1, PARD6B, MAGEH1, PBX1, ALDH2, SERPINB4, SAMD9L, TNNI2, SIM1, SEMA4B, MCTS1, ATP6AP1, STARD8, CLDN9, ZNF12, TLE2, UNC13D, MAGEA10, VMP1, KAZN, SEMA4C, EPS8L1, TRAM1, SPACA9, TRIB2, TP53BP1, TMEM171, PYGO1, DAGLA, MAP3K1, DRAM1, MT1M, TAB3, YIPF6, RAB8B, UTP14C, MR1, SYNGR3, LAMA4, DYNLT3, GCM1, TMEM150C, PDE4B, SPARC, PNMA8A, FAAH, ARNT2, B3GNT8, LYPD2, RIPOR2, ARL14, GPR155, CDH10, MN1, FMNL3, XAF1, PLSCR1, SGPL1, TRPV6, DUSP2, FZD4, MOCS1, OSBPL7, ELF4, EIF4E3, ACADS, BSCL2, VPS36, WNT11, PHF11, HID1, SCAPER, ABCA8, FICD, CCN5, NCAM1, MUC20, LMNTD1, FBN2, ARMCX2, RENBP, DMPK, KIF12, FAM174B, PLCB2, RNF157, CEACAM6, CTBS, IL4I1, SPON2, S100A6, RNF150, TSKS, ZNF792, ATP8A1, TMEM139, ANGPTL2, CXCL17, ABTB2, EEIG2, XAGE2, ZDHHC2, LYG1, ACOXL, MAP6, S1PR1, APOL6, SPTA1, EFHD1, SYNRG, SYNC, IFIT2, TCIM, XYLT1, CTSL, TMEM63A, NEFL, NABP1, ZNF226, KCNK1, BIRC3, C8orf48, TNFAIP6, CLDN3, ELFN2, ARHGAP29, AIM2, ITGB3, P2RY6, FILIP1L, SMOC2, GAS1, CYP2J2, MYO5C, DENND1C, SPSB1, GCNT1, ECE1, CNNM2, GPRC5B, CPM, DOCK8, MEDAG, TNFSF10, ITGA11, ESM1, SALL4, GARRE1, PCDHB5, MAG, TMSB4X, GLIPR1, GPX7, MITF, AKR1C1, TGFBI, IL6, SPIN3, PLAAT4, TNRC6C, WDR44, HOXD9, PNRC1, TBKBP1, KLHDC9, ACTN4, PRTFDC1, CES3, ADRA1D, GRAMD1C, OLFML2A, EPHA4, PMP22, ZNF92, FN3K, EFNA1, MMP7, TMEM45B, SLC16A14, ARL17B, HEG1, CCNL2, IFIT5, ADAMTS7, ZNF396, EPSTI1, DKK1, MGAT3, HLA-A, IL24, SAMD9, FAM199X, CXCL11, TIMP3, KCNC4, FTL, GFI1, IL33R, APOBEC3G, SCG5, KCNS3, CYP2S1, TNFRSF11B, FOXRED2, SLC5A5, PHTF1, RAPGEF2, CAPN5, OCRL, GGT1, TEC, MMP1, MRAS, CEMIP, ISG15, OAS1, CREG2, TNFAIP3, SLC52A1, ZNF845, FMNL1, BEX4, KCTD11, NPTX1, FOLH1, THEMIS2, TAFA3, CD1D, HECW1, ZNF616, TMT1B, DPP7, EEIG1, PRDM13, NUMBL, AFAP1, BCL6, PPP1R26, PPP1R3F, PCDHB6, ENOX1, HLA-DMA, GALM, EDN2, PKD2, SCNN1B, VPS18, FZD10, ZNF200, ADAM19, PLXND1, ABCA2, MSRB2, ZSWIM3, PRSS22, MYADM, ZNF507, BEST1, FLI1, PSMB8, SAMSN1, FAM20C, CBX6, TMEM50A, SYT17, JHY, SH2B3, ERCC2, COPZ2, GREB1, RAB19, CACNG8, CABLES1, CPT1A, MILR1, CYYR1, PSEN2, KIAA0513, STXBP1, HSD17B3, TUFT1, DGAT2, PIM2, USP11, IL15, LTF, UNC93B1, AGMO, CMTM8, ARMCX3, MAGIX, TNFSF14, P3H3, RSPH1, GNE, PDGFRB, GABRA3, ABHD15, ZNF467, BIN1, GALNT6, FGD1, MMP12, ST6GALNAC4, HOXA4, MLKL, KCNN4, LSR, ALDH1A3, SLC35E4, FGF11, ERICH5, PAK6, NLRC5, HDX, PLPP1, LOXL4, SKIL, CFAP410, MGRN1, LMX1B, SYNPO, SPHK2, SOD2, LRRN4, LRRC10B, MT1G, CFI, RLBP1, SLC28A3, PTGIS, KCNE4, ZNF517, GALNS, FAP, PAPOLG, CD8A, TRIM16, IGF2, NACAD, GRIN2D, ATP6AP2, CXCL8, HLA-C, BTBD3, DENND5A, KRT19, MMD, HHAT, ITLN2, MSX2, EPHA2, LRRC4B, RFTN1, JRKL, DYRK1B, PEAR1, LPCAT3, INSIG2, HLA-DRA, MTMR1, C1orf115, CASP1, P4HA1, CCL2, ACP5, EPHX2, PRSS27, CPE, SLC43A1, ZNF182, ABCB1, TFE3, NCEH1, SLC13A3, KCNJ12, AKR1B1, B3GALT4, TWIST2, KLHL23, SIX5, AEBP1, SPMIP4, APBA1, CALCOCO2, MYO15B, CCDC33, OAS2, COL3A1, FMO5, LPIN3, MELTF, CYSTM1, MPPE1, GPC6, ITGBL1, CNFN, CTSD, CPNE4, CACNB3, ADGRE1, SNAI1, TH, BAMBI, TMEM44, CTH, TNIP1, BLTP3A, RAB31, FOXQ1, SH3RF1, MAL, TRIM68, SLC16A8, LPXN, BEST4, NMU, TANGO2, CDA, PLEKHS1, SERPINE2, PRKCD, CD70, SLC6A2, TLE3, ARSD, SEC16B, POGLUT3, USP18, GDAP1, TLE4, POFUT2, PMEPA1, MATN3, SLC5A12, SACK1A, SRGAP2, ZNF45, SEL1L3, ADGRG3, DOCK10, GCNT4, CEACAM19, CEL, PGGHG, CYP11A1, HOXA7, CGNL1, S1PR3, PSCA, ITGA1, ADD2, CDK20, UGGT2, ZC3H12A, GIMAP8, OSCAR, ZNF264, BEND7, HOXA10, PLA2G15, SAMD8, C1QTNF6, IRF5, CERS3, ABCA1, WHAMM, CDKL2, TSPAN1, GPR160, KIF21B, H2BC5, IGFBP4, ALOX5AP, ITGB2, LY6E, TNFSF15, HSD11B1, HM13, FAAH2, ITM2B, DAB2, PLEKHO1, ORAI2, EFEMP1, ZNF680, ENTPD8, PAPSS2, MACROH2A2, TMEM119, BACE1, ZNF518B, CLEC7A, GPNMB, DCAF8L2, ZNF175, CYP27A1, CSPG4, SLC7A2, ARMCX6, SGPP2, ACE2, SPOCK1, SECISBP2L, SVEP1, RFLNA, SMCO4, SLC52A3, EDNRB, KRABD1, SHFL, MYO1F, CYRIA, ANXA6, WSB1, PIGB, NID1, TDRD10, PTX3, LPCAT2, STAT1, TIE1, BNIP3L, PRDM1, STK32B, NDRG4, MAGED1, SYT8, HMGCL, TM4SF19, CD177, RAMP2, HOXA13, SDC3, PRKCE, RAB17, C3AR1, WDR88, TMEM52B, TEAD2, BEAN1, SRPX, GASK1A, HCAR2, CPEB4, TMEM61, DDO, TIMP4, MME, CD74, CASP10, AKR1B15, HOXC8, FBXO32, CLDN4, ADAMTSL3, MAP2K6, FNDC11, TSPAN14, PPARG, RBP4, IFI44, EPHX1, FRMD3, ST6GAL1, ZBTB34, KITLG, SIM2, TLCD2, PTPRB, MPDZ, GGT7, RRAGB, CPT1C, ZNF230, TSPAN2, CTTN, ZNF827, VPS9D1, ANKRD1, QPRT, PRICKLE3, FBXO6, UPK2, ROR1, CIB2, ZNF280C, CAVIN3, SWAP70, BLVRB, CAPN12, ZNF224, NEO1, MAGED2, LONRF3, ZNF483, DENND6B, DNAJB9, UNC13A, LARGE1, PIK3C2B, COX6B2, TAPBP, CREB3L1, CYBRD1, PDE10A, OLFM2, TUBB2B, CA9, TP53I11, CCIN, MC1R, KIAA1549L, TRIM62, PINK1, ATP2B4, HTRA3, ITM2C, MINAR1, DTX1, ZMYND8, EPS8, ALPG, KRT13, LYSMD2, IFITM1, ZNF460, HMGCS1, LEPROT, RPN2, ZNF185, TRAFD1, ZNF19, CHST1, TYRO3, TMEM41B, DUOX2, NUB1, P3H1, PHYH, KIF7, RAP2C, GBP6, GAN, SIPA1L2, PCOLCE, NRIP1, ZNF747, ARHGDIB, GABRA2, PAQR5, TRIM38, ID1, DDX60, CLIC3, CNGB1, PAQR7, MEIS2, KRT222, DNMBP, MUC13, VLDLR, LOC728743, GCLM, C11orf52, SERPING1, ROBO3, BSPRY, GCHFR, GAL3ST4, NRCAM, TIMP2, NEDD4, PDIA6, PFKFB4, TLR3, RTL6, SLC29A3, PROM2, HMGN5, ZFAND6, MARCHF3, NT5C3A, GLCE, ZNF326, GCA, DENND4C, MAN2B2, ZFP14, SLCO1B3, PTTG1IP, HLA-F, CSGALNACT1, WWOX, ZNF550, PXYLP1, CILP2, CYP1B1, P4HTM, NEBL, EGFLAM, SAXO4, KDELR1, CADPS2, CMKLR1, SPIN4, SSPN, TENM1, ANO9, GIPC2, CADM3, NUP210, LIMS2, VSTM4, AACS, C1R, LMAN2L, PLEKHA4, NTSR1, FAM3A, NALF2, ETNK2, JAK2, LY75, EPS15, SNTA1, SLC50A1, IKBKE, MPP1, TMEM132A, AGA, LGALS8, CELF2, LRG1, PTPRJ, ENTREP1, PLAC8, MAPK11, VCAM1, ERAP2, INHBB, FBP1, ANKMY2, OLFML2B, ARMCX1, SAMHD1, SSR4, GDPD3, MUC16, AMPD3, RASA3, PCDHA10, GYPC, CDHR1, SLC35A1, CARD8, HOXD11, PPP1R3G, JADE3, HNF4G, RPA4, CPVL, PTPRE, ZDHHC6, HELLS, F3, DNAJC27, ATP6V0E2, ADM, RASD1, RIT1, NTRK2, FA2H, LOXL2, TMPRSS3, GALNT15, DOK4, FMR1NB, ZNFX1, PPFIA4, MAPK13, IFIT3, MSC, SDC4, KIT, ZCCHC2, BCORL1, SHISA5, QSOX1, CNTNAP4, ZNF207, ZNF189, SEMA3D, H1-0, PLEKHG6, GUCY1B1, MLLT11, VIM, TMEM26, VWA2, LOX, APBB1, CD40, CCDC152, HOXC6, CACFD1, KRT18, PSMB10, SLFN11, UNC13B, ETV1, ARRDC2, PCGF2, MOSPD1, TRABD2A, TFDP3, CHIC1, ORAI3, RNF207, TSC22D2, TBX2, ISLR, HPCAL1, PLBD1, PCDHB8, PATL1, PTGR1, KIRREL3, GATA2, FANCF, DNAJA1, LGR6, PGAP4, TDRD7, KIF3C, PTPRQ, GJD3, CH25H, PID1, PLEKHA6, ITGA5, NOS1AP, CDK18, BATF2, PDCD1LG2, LPAR1, LPCAT4, GSTM4, PCDH17, MNS1, FOXC2, SLC2A10, ARAF, ZNF215, TNS2, NECTIN2, TLCD5, ANKRD13C, KLHL4, C3orf62, PYCARD, SLC16A13, EHHADH, C11orf86, SLC4A11, RECK, G0S2, TMEM98, TLN2, FZD9, SHANK3, ZNF780A, SIRPB1, QRICH2, CFD, HLA-DPA1, CRACR2A, PLAAT2, CBLB, CYB5B, FOXD3, SRPX2, IL11, MOV10, ENO2, CA8, PCDH1, ACTR3C, P3H2, LYNX1, ARHGAP30, ACACB, ACCS, TCN2, GPRC5A, SLC38A5, TBC1D17, TREM1, NPEPPS, STING1, UTP14A, NUDT7, NHLRC3, ZNF784, NLK, CHRDL1, NPL, LENG9, TMEM164, PLAAT3, PAX6, SKAP2, TNIK, PLEKHF1, IDO1, MMP2, CCDC69, DRP2, MZF1, STC1, ANPEP, FHOD3, PPP4R3C, TMPRSS4, NPY1R, STEAP1B, FOXO4, SCNN1G, EBI3, ADGRA2, ZNF267, TRIM34, RTL8B, NEIL1, ZNF275, PARP6, RPE, SEC22B, CRACD, SCML2, FHIP2A, SOX5, PMAIP1, SEMA6C, ZCCHC24, ANKRD24, ZBTB33, PLOD2, ALDH3B2, CCDC9B, PRR5L, MEGF6, SUSD2, AP5Z1, SH3PXD2B, IRF1, PDLIM1, ANKRD6, TTLL7, CD244, DMKN, KLHL24, FNDC3B, MUC3A, ADGRF3, LY6D, DISP2, HOXA5, ASS1, SELENOM, EPS8L2, ZNF503, NBEA, PTAFR, COL9A3, PDE7B, NCF2, RP1L1, COL5A1, SQOR, CLIC5, RARRES1, PGAP3, CCDC149, PARP9, ARHGAP42, GRIPAP1, SCCPDH, SLIT3, SLC17A5, AKT3, ZNF235, ZNF488, DNMT3A, NUCB1, CACNA2D4, MYH14, GPR150, ASB4, KCNQ4, APOC3, ECH1, RIMS3, CABYR, TBX3, MX1, CHD6, LMNTD2, PHYKPL, PLEKHM1, PALM3, PTBP2, MMP24, CXCL1, CALHM2, TMEM255A, TMEM35B, TMCC2, MMP15, SLFN12L, TYMP, NOD2, PLEKHG2, RNF144A, CSAG1, PAK3, RASGRF2, RGL3, TSPOAP1, FAM221A, S100A4, PDZD7, SLC9A5, NCCRP1, FAM171A1, APH1B, KCP, ISLR2, TMPRSS13, ABTB3, MACF1, ARHGEF25, AGPAT4, UGCG, DTX3, EPGN, DCHS1, FAM131C, NCOA1, PROB1, ZBED5, SLC30A2, HPS1, DMD, SQSTM1, BEX5, KDM3A, PCSK1N, GYS1, CORO1A, CLK4, ITGA4, TMEM91, KDM5C, FZD7, ACKR3, KCNH1, ONECUT2, CTSO, RUSC2, ETV6, CREBZF, NAV1, HACD1, ACSM3, ENPP2, PTPRR, ZNF75D, IRF7, SPACA6, PLEKHG4, TKFC, FAM167A, GSTK1, PDGFRL, MYLIP, CAND2, HLA-B, SLC30A3, TESK2, ATP6V1B1, CCL5, OTOF, AAMDC, CCDC120, RSAD2, SYT11, SLC30A7, GPR137B, EPHX4, ACP7, PADI1, TSPAN15, DRC10, CYP24A1, AOX1, SNX33, ETFB, EREG, NRIP3, PANX2, NDNF, ARHGAP31, TMEM59, RNF182, ZBTB37, DLX3, TP53I3, MICAL2, HPS3, ST3GAL1, EPHA3, PTK2B, HHEX, IRX4, ADCY7, SLC35G2, FAM114A1, FUNDC1, IDH2, FAM81A, NINJ1, ATP7B, TSPAN33, A4GALT, POPDC1, MCF2, PCDHGA2, LAMA1, RAC2, TMC4, CLK1, ZNF114, TRIM2, TMOD2, ZDHHC13, PLCB4, ADGRB1, CHST9, POLD4, ZNF649, FTH1, RPGR, RARG, SPATA13, FOXO6, TFPI, RGS4, ZBTB18, SECTM1, PLEKHG4B, AQP3, SMARCA1, NT5C2, QPCT, DIP2C, SCAMP2, SHOX2, TMEM67, ANO1, KLF11, STRN4, TBC1D9, OPRL1, NCF1, APOL2, KYNU, VWA7, PLCL2, FGF19, LIPH, CYSRT1, LHX6, PLSCR4, MUC1, MXRA5, GLB1, ABCD1, MTHFR, CEP15, ANKDD1A, KSR1, MAMLD1, DMXL2, SPAAR, KLK6, SIPA1, FPR1, MSMO1, EXOC3L1, C20orf96, GRB10, SIRT4, OGT, ARSI, ARL9, KCNJ2, SLC1A1, CLDN1, PDIA3, TMEM225B, ARRB1, ZC3HAV1, SELENOP, GDPD5, TRIM31, SLC25A35, GBP5, SLC27A2, ZNF530, HSPB8, ULK1, MEFV, B4GALNT1, PRRG1, RBPMS, APLP1, DNM1, B2M, CCDC136, BCL3, ZNF181, HFE, PCDHB9, HLA-DMB, ADGRG1, TPP1, PRRG4, MYO7A, TRPC1, DBNDD1, BCKDHA, MROH1, EPB41L1, CREBRF, SPINT2, SLC22A3, IQSEC2, OLFML3, BRWD3, THBS3, RORA, LGALS9, ACP2, C3, CALR, ECHDC2, ARPIN-AP3S2, EFR3B, TMEM74B, IL15RA, SERPINB3, NEK3, PLA2R1, TF, CD47, IFITM2, CPA4, B3GNT9, SLC2A3, H2AC8, SEMA4G, IRAK3, NEDD9, SERPINH1, MGAT4A, RNF24, PARVA, DNAH5, NYAP1, NRP1, CES4A, ICAM1, KDELR3, USP27X, CIITA, SMAD6, ZNF160, SASH1, GPR37, THNSL2, FOXL2, JAM2, LRRCC1, YPEL2, NDN, EIF5A2, PRXL2A, LTB, PKHD1, RIGI, ZNF41, CDK17, SELENOS, GRIK2, GBP1, KLHDC7B, ZNF225, THY1, IL2RG, MTARC2, H2BC21, CALML3, PBXIP1, PTGES3L, FBLN2, FMOD, SLC44A1, GBE1, TBL1X, LAMB2, ITFG1, IDUA, WFDC2, GNB5, ERP27, CACNG7, SPPL2A, FGR, S100P, SHKBP1, OS9, VASN, IL7R, TMEM219, EHD3, PECAM1, CAPS, PRTN3, ZNF385D, AGAP2, INPP1, SLITRK6, PGK1, TEX9, MVP, MINDY1, S100A5, ZNF385B, DDX53, SERPINB1, OAS3, PTPRM, HAPLN3, SLC25A4, HSH2D, MAGEA3, SPTBN5, GLIS2, ATF7IP, PRSS16, EPHB6, C1orf210, DNASE1L1, DUSP3, NOTUM, UCHL1, TRIM21, SPAG16, SVOPL, TCEAL9, RNF122, SLC16A7, ELF3, OTUD1, PML, CCBE1, DHRS3, TNXB, DUOXA2, SOHLH2, ISG20, PCDHB12, NCSTN, SH3BP5, EDNRA, DENND5B, ZFP3, FUT2, TRPV4, POU6F2, G6PD, SLC6A12, H2AC25, ZNF365, H2BC12, CYB5A, NSUN3, MBOAT7, COL6A2, MAGEC1, INPP5D, HPDL, VWDE, ZFPM2, ALDH3B1, CMKLR2, FCHO1, PRAF2, IFI6, PIK3AP1, SCNN1A, CIMAP3, MAGEA12, ARMCX5-GPRASP2, COXFA4L3, PLA2G4C, MSANTD3-TMEFF1, APOBEC3F, DYNC1I1, RAI14, SHISA2, RINL, NRSN2, SHC3, PRTG, TLX2, ZNF254, EYA4, SP140L, MAPRE3, JUN, NKX3-2, VEPH1, HKDC1, PLEKHO2, NSUN7, HOXD13, CLGN, TOX2, MED14, LAYN, LRRC23, LAMP3, ZNF212, FAM149A, GIMAP6, IGFBP6, GPRC5C, CHRNB4, TSPAN10, WDR72, VANGL2, GABRG1, MAP1B, MYPN, SMIM1, EDAR, PKN1, COL9A2, TRB, INSYN1, CCDC146, PCDHB7, NIPSNAP3A, CCDC97, CDC42EP5, CABP4, PDGFD, CPZ, ZDHHC14, TMEM8B, L1CAM, LAMP2, TMEM198, SNX10, CALCOCO1, CADM4, CYB5R2, KRT34, OTUD5, NGFR, SAMD11, IGSF22, C1orf56, RABAC1, CAMK1, MEF2C, RTL8C, SLC25A45, PXMP4, CSRP1, PLEKHA7, RCN1, PHLPP2, STS, DAPK2, ARID5B, NXNL2, SLC9A7, UACA, FGD3, TMEM62, SORBS1, ADAM23, ADAM12, PLAG1, NMI, PODXL, COL5A3, INSIG1, NOX5, NAT14, ZNF234, IFI44L, CARD6, PPP1R3C, ARHGAP4, ZNF239, PCDHB16, WIPF3, P2RY1, SRMS, VPS39, MAGI2, RHBDL2, KCNS1, CDH8, SLC13A5, MFAP3L, GRAMD1B, KAT2B, HEXA, ENG, WNT5A, GYG2, UNC5B, IFNGR1, PLD3, TRANK1, SLC44A3, ABI3BP, FHL2, MYO3B, TSPAN3, PRR15, ACSS1, IFIH1, GLIS1, SUSD3, MAP3K8, HTATIP2, KPTN, MATN2, ARSA, PEPD, TGFB2, PAEP, TSHZ2, RUNDC3A, DENND2B, CMTM3, RIPOR3, RELB, ILDR1, GJA3, ARHGEF15, SYNM, GPR173, NR5A2, TSPAN31, SGCB, SPAG4, SMIM10, PNMT, MDK, AP2A2, ADRA2C, MESP1, ADAMTS4, FCGRT, ANGPTL4, ITGB7, CDRT4, GPR78, NTN4, PARP10, USP25, SPINT1, TMOD1, RASSF4, TMEM273, NLRP7, TLR5, ARL14EPL, TCEAL8, DENND2A, RAG1, OPTN, PTN, ZSWIM4, TRPM2, ANKLE1, MOB3C, KLRC3, GCOM1, CA11, ANKRD44, OLR1, GSN, COL1A2, MEGF8, P2RY2, LGALS3BP, CASP8, SPRED3, NFASC, JAZF1, BRSK2, KPNA7, ZNF662, SLA, GDPD2, P2RX7, TGM5, STYK1, KLF8, OR2I1, ZNF766, EPHB3, HRH1, GLS2, ALPK3, CREG1, PTPRH, COL15A1, MYL9, SIGIRR, CC2D1B, ACSL4, UPK3B, HEY2, ALOX5, ZSCAN31, DPP4, LBH, ETV7, CYLD, IFITM3, CERCAM, ZNF385C, PLEKHH2, TAF1, PDZK1IP1, TIAM1, VSIG10, SERTAD1, PLA2G2A, SEMA3B, TXNRD1, BEST2, NRP2, DMTN, MACROD2, APCDD1, MYO1G, WTIP, KRT9, SPN, TNFRSF11A, CYP7B1, CA13, GLIPR2, FRAS1, CHD2, BAZ2B, STAT5A, ERP44, FAM167B, LMO2, RCSD1, C2, MAP10, ZMIZ2, PSAP, LAPTM5, SLC66A3, SACK1E, RAB4B, PALM2AKAP2, IKZF2, SNX8, EXOC6, SPATA6, TREX1, ZNF48, DAPK1, PCDHGB1, INHBA, YBX2, NXT2, P2RX4, LAPTM4A, FLNB, FADS1, GOLM2, ADCY6, ZNF91, ERO1B, TRIM52, PIK3IP1, GFPT2, HSPA1B, HRK, LUM, HECW2, PRKAA2, TNS1, TMEM200A, OSBP2, AMIGO1, SLC22A31, ABCC3, NAT1, PDIA2, PLLP, PAPPA, TSPAN11, BTC, POU4F1, ALDOC, CPA6, KRT80, SLC26A1, FADS2, RHOV, SMPD1, LTBP1, ATP8B2, MPP7, FGFR1, SLCO4A1, HOXA1, HEXD, NCKAP5L, TMEM245, TP53INP2, CDH18, UPRT, C1RL, RASAL1, PRKCQ, CALCRL, PDE1C, FYB1, GPRIN2, BDNF, LIFR, MRC2, P4HA2, PACSIN1, PRDM8, IRAK2, ZNF217, SOX18, IFI35, CA2, LTBP3, CRABP2, TGFB1I1, CEACAM1, OSBPL9, CLDN23, NR1H3, FAM241B, CTSH, MCAM, KCNMB4, NFE2L3, ZNF195, CYBA, CHST2, RPS6KA6, C1QTNF1, WNT3, SYNPO2, TSC22D4, MDGA1, LHX8, DENND2D, TG, TRIM17, SLC2A6, TMC5, FAM117A, CATSPERT, IFI30, HLX, NKX6-1, S100A3, SERPINE1, ANKRD29, CASD1, SYT7, GJA5, DYSF, BMPER, ALPI, FSTL1, TNFRSF10C, BEX2, LIF, HSPA1A, MUC4, PDGFRA, ABI2, PABIR2, AKR1C3, CSF1, MYOM1, IL17RA, ZBTB10, CXCL14, CARD16, CFB, NFKBID, TFR2, STRIP2, SLC25A20, CD81, SLC12A8, PARP12, USP51, TMCO4, TMEM53, STPG1, GNG11, RYR1, TRDN, CCPG1, HERC6, KLRC1, SEMA6B, CCDC71L, TNS3, ZNF428, TIGD4, RARB, RASGRP1, B3GNT3, ATP9A, MID1IP1, PROS1, BMERB1, MERTK, PREX1, BMP1, ACE, RAP1GAP, TMPRSS2, PRSS23, GCNA, EPHB2, KIAA1614, ULBP2, ZNF319, C10orf90, INHBC, PODXL2, UBA7, MMP17, DLX4, COX7B2, MYO5B, SLC2A1, PLOD1, FMN1, BNIP3, TCIRG1, HLA-G, GATA3, TRPC4, MARCHF1, PDE2A, TP53INP1, ABCG2, CHN1, PTGFR, KLF10, ARHGAP45, SLC67A1, SLC30A4, ASGR1, CATSPER1, HOXD10, CGREF1, EGFL7, TMEM71, TLCD4, ARHGEF10L, VILL, ARL11, FLNC, APOE, POSTN, FXYD5, FLT3LG, CXXC4, TLR4, SLC43A2, ITCH, CRISPLD2, MTM1, AIFM3, CASP14, RBM24, RTP4, TMC6, MX2, IGFL1, CXXC5, PLCG2, SLC9A8, PCDHB4, IFITM10, ACSF2, PKN3, PDIA4, FGF2, SLAIN1, SYDE1, STX11, TMEM86A, KDM6A, HAS2, HELB, TTC39A, SYN2, SH3KBP1, CLEC11A, CD68, TMEM170B, LCMT2, EBF4, TIMP1, BTBD9, ADGRF1, FRMD4A, GDI1, ADGRL3, ADAMTS15, AGO4, SPATA20, COL5A2, MT1E, CCDC8, GPR156, MYZAP, KRT8, PRXL2C, CUL4B, EPAS1, PSMB9, DPYSL3, CD7, MFGE8, PKNOX2, DLG4, DHX58, NPNT, ADAMTS12, SNCG, PLXDC2, ASTN1, HTR1D, ADM2, RASSF10, POF1B, COL18A1, PRSS35, GNG4, FXYD3, TCF7, ZNF641, SYNGR1, NEURL1, HVCN1, SPRYD4, NPTXR, DOCK3, FUT9, SEMA5A, MORN3, PLAT, MOXD1, RNF130, TSPAN6, BCO2, IL1R1, SULT4A1, TENT5C, WNT4, PCDHB10, SATB1, ABCA6, SEPTIN4, JCAD, C19orf12, RNASEL, TET1, TFRC, TSPYL2, NMNAT2, OSMR, ZNF579, GALNT12, ZEB2, KLK10, ATP6V1E1, NFE2, AHRR, VGLL1, UCP2, NAP1L2, EEPD1, PDK3, TRIM69, FAM120AOS, KLK9, NPR2, GPRASP3, TMEM185A, WIPI1, ANXA8, RHOF, EFEMP2, SERPINB13, WNT16, PLPP3, RPP25, TRAF1, DNAJC22, SEMA7A, KANK4, TGM2, SH3BGRL, ERAP1, DCAF4L2, SGSH, GATM, CBX7, PLVAP, IGFBP3, PIERCE2, AKR1B10, MYRF, PARP11, PGAP6, GHDC, SIDT1, CIMAP1B, PORCN, STX1B, KIFC3, SPEF2, TBX6, EDA, LACC1, MANSC1, HOXC11, LIMD2, RRAS, GSTM3, GIMAP4, DGKG, IFT27, MAPK3, ZNF547, PRRT4, THOC2, SLC26A11, TMEM25, DNAAF19, EOLA2, TMEM125, FBXO17, PHF12, RTN4RL2, CD59, R3HCC1L, HERC5, MAF, ADA, FBLIM1, GRIP2, SYT14, IL7, CCN4, DNAJC6, NOTCH3, EDARADD, EVI2B, UBD, MGST2, SCEL, APAF1, SEPTIN6, LSP1, DDIT4L, SELL, COL6A1, COL13A1, H2AC6, GLT8D2, GLMP, CFLAR, ACHE, CPNE2, SUSD1, RASSF8, GABRP, LRP1, ARHGEF26, KRT7, PGCKA1, KL, DNAJC12, EMP3, ADAMTS2, GRIN3B, TUSC1, SEZ6L2, PTPN22, ALDH5A1, DTNA, BTN3A3, RIPPLY2, SMAD3, HMOX1, C3orf18, SHISA4, RNF111, INPP5J, PDLIM3, VSIR, GCC2, CLCA2, RAB6B, STBD1, F8, MPP2, ITGB6, PRELP, GBA1, MAOB, WIPF1, LCAT, PSENEN, NNT, COL4A4, SLC2A5, CASP7, MYD88, COMMD7, ELOVL3, TCAF2, GPC4, PIWIL4, HOXB9, IL22RA1, OTULINL, MGMT, ZSWIM9, HPCAL4, EEF1A2, ARHGAP27, ZNF821, FHL1, MSRB3, SORL1, LCN2, GJB6, CCDC186, SFXN5, GATAD1, ASPNAT, NPR1, GBP2, IL6ST, APOL3, TJP3, LRRN1, NPFFR2, PHGDH, IL36R, EFHC2, DDX60L, FGF13, STAT4, PALMD
Column: 41598_2017_19010_MOESM5_ESM.xlsx-q-values-Unnamed_2
Caption: Supplementary table 3B

Paper: PMC5792437 (part 16 of 66)
